Source: Rummagene, which extracts columns of genes from supplementary tables. Genes are given as human symbols even where the study used another organism, and not in the table's order.

Genes (135): BBX MLLT10 FRMD4A MAPT LAMA2 BSX MPZL2 RBM5 CSMD2 PPP1R3B CAMTA1 YWHAB ARRDC1 HSD17B12 PNPLA1 HCRTR2 NKAIN2 RWDD3 SHISA4 BUB3 CACNG2 KCNH8 FIGN TMEM108 LMOD1 TMEM161B ZBTB5 GNAO1 MBOAT2 CPEB1 FANCL SMAD5 PRKG2 SEMA6D MRAS RBFOX1 CADPS ADCY2 TCAIM CDH2 KCTD16 TRPC6 FOXP2 PTBP2 SHISA6 PNRC1 RTN1 CA10 NOL4 PCMTD1 SCAF8 FTO TERF2 SCAND3 DPYD LMAN2 SACK1B BANK1 FADS1 LCORL CETN3 FOXG1 FAM120B PAM PAX8 PATJ ZBTB9 PRKCB HELZ2 DRD2 ECE2 SLC39A8 PTPRJ BAIAP2 ZSCAN9 CCSER1 MGAT3 SCN1A GRM5 BUD13 EGR2 KLHL29 TCF4 USP49 PDE4B SLC4A10 ZHX3 NRXN3 ADCK1 TLR4 VRK2 ALG10B EFR3B PRKCA ZSCAN12 FOXP1 ERC2 TRPM3 CADM2 METTL15 RASGEF1B BTRC KSR2 MAD1L1 CELF4 FBXL12 FOCAD CHCHD3 NR4A2 CUL9 ZMYND8 CRHR1 STK32A SLC6A3 PER1 MAX SGCZ GBE1 BTBD9 PREPL NPIPB6 ACACA GRIN2A STK39 EFNA5 DAB1 CHD2 NALF1 MAP2 IL20RB NOVA1 SLC8A1 KMT2A CDC25C PNOC
Column: oead008_supplementary_data.docx-1-Nearby_gene
Caption: **Supplementary Methods**  Click here for additional data file

Genes (11): CREB3L1 LPL F5 CHRNA3 PTPN11 COL4A1 MMP3 ABO SMOC1 LPA TCF7L2
Column: oead008_supplementary_data.docx-2-Nearby_gene
Caption: **Supplementary Methods**  Click here for additional data file

Genes (12): PTPN11 EDNRA LPA AMBRA1 FTO CELSR2 CHRNA5 SMOC1 NFAT5 TCF7L2 R3HCC1L F5
Column: oead008_supplementary_data.docx-3-Nearby_gene
Caption: **Supplementary Methods**  Click here for additional data file

Paper: PMC10017627
